Paper: PMC5928598
Gene lists read by software from the paper's tables and supplementary files (Rummagene). Names were converted to human gene symbols, whatever the organism studied; row order is not kept.

Column: mmr-17-05-6211.nxml--Unnamed_0
Caption: (NPY), phospholipase C β (PLCB) 4, PLCB2 and actin α cardiac muscle 1 (ACTC1) (**Table V**)  Key hub genes in the protein-protein interaction networkCCND1NOS3NOTCH3BDNFPAX6NPYPLCB4PLCB2ACTC1
Genes (10): ACTC1, BDNF, CCND1, GAPDH, NOS3, NOTCH3, NPY, PAX6, PLCB2, PLCB4

Column: mmr-17-05-6211.nxml--Gene
Caption: (NPY), phospholipase C β (PLCB) 4, PLCB2 and actin α cardiac muscle 1 (ACTC1) (**Table V**)  Key hub genes in the protein-protein interaction networkCCND1NOS3NOTCH3BDNFPAX6NPYPLCB4PLCB2ACTC1
Genes (9): ACTC1, BDNF, CCND1, NOS3, NOTCH3, NPY, PAX6, PLCB2, PLCB4
